Paper: PMC9339417
Source: Rummagene, which extracts columns of genes from supplementary tables. Genes are given as human symbols even where the study used another organism, and not in the table's order.

Column: ijmsv19p1173.nxml--Diagnostic_delay
Caption: possible underlying reasons behind this outcome, we re-evaluated the clinical details of all the **1**  Details of patients with postoperative anastomotic leakageD6D16D8D30D7D3D5D12D9
Genes (6): ACKR2, CENPX, DIO3, MAB21L3, UBA7, USE1
